Paper: PMC9107154
Gene lists read by software from the paper's tables and supplementary files (Rummagene). Names were converted to human gene symbols, whatever the organism studied; row order is not kept.

Column: 40246_2022_388_MOESM2_ESM.docx-0-Gene_symbol
Caption: data and BMI group into the linear regression model (adjusted for exercise), we identified **2**  Additional file 2: Tables S1–S12 in.docx format are included in the supplementary information
Genes (199): MEFV, PKM, TMSB10, FCN1, WDR1, TPM4, RNF213, AHNAK, GNAI2, EEF1G, DDX17, IQGAP1, RPL15, PPBP, IL17RA, LCP1, IDS, LYZ, HLA-E, HNRNPU, FGL2, PLEC, SNN, ABCC9, APLP2, TMSB4X, ITGB1, RPS6, RPS24, HLA-C, EHBP1L1, TNFAIP2, RHOA, MYL6, THBS1, PLXDC2, MSN, LRP1, ARHGDIB, RPL3, KMT2C, CTSD, LRRFIP1, LAPTM5, RPS2, TGFB1, RPLP1, SHISA9, KIF2A, EIF4G2, STON2, CD74, PTPRJ, GAPDH, CAVIN2, GNAS, VPS13C, RAP1B, YWHAZ, LSP1, SH3BP2, AKNA, ADA2, OAZ1, EEF1A1, TUBB1, CD93, CALM3, UGGT1, RPL4, RIPOR2, DIAPH1, WIPF1, NOTCH2, PF4, NRGN, CLU, LPP, PTPN18, HLA-DRA, PRKAR2B, PTMA, HNRNPA2B1, MPEG1, SPN, GNS, FYB1, CAP1, PTPRC, MTPN, CFLAR, CTSS, NAP1L1, HLA-DRB1, RPL10, B2M, AKAP13, CYBB, RASSF2, ACTG1, VIM, FTL, TGOLN2, NCF2, FLNA, CORO1A, SAMHD1, NBPF10, SRGN, DAPP1, TAPBP, HLA-A, ZYX, ZEB2, VSIR, FGR, PLXNB2, EEF2, STK4, RPS3A, TXNIP, S100A9, SORL1, ARAP1, COTL1, TAGLN2, CFL1, GRN, LIMS1, TPP1, FERMT3, VCAN, NCOA4, ITGAL, MAX, PABPC1, MBNL1, ITM2B, ARHGAP45, RPL41, PSAP, UTRN, IFI30, ITGB3, METTL21A, PRKCB, KIAA0513, TPT1, CD44, ACTB, SON, HLA-B, CANX, LYST, MYL12A, CTSB, SRRM2, ANO6, MCL1, TNFRSF1B, MYO1F, PTGS1, PCBP2, ALDOA, DYNC1H1, MDM4, MYH9, SERPINA1, MPIG6B, RPL19, HOOK3, ACTR2, CCL5, FTH1, TPM3, PLCG2, DDX5, PLCB2, SPARC, F13A1, FOS, S100A8, MEGF9, DOCK8, RGS18, GRAP2, GPX1, SH3BGRL3, VCL, ITGAX, TLN1, MAP3K7CL, TKT, MNDA, UBC, PTP4A2, ORC4, ITGA2B, ITGB2

Column: 40246_2022_388_MOESM2_ESM.docx-6-Gene
Caption: data and BMI group into the linear regression model (adjusted for exercise), we identified **2**  Additional file 2: Tables S1–S12 in.docx format are included in the supplementary information
Genes (47): RIBC2, NKX6-2, MMAB, TBC1D14, PKD1L2, SMOX, VGLL4, KLHL4, SARDH, METTL4, SEPTIN9, PAPOLB, AHRR, DDO, DPEP1, CWH43, ZNF395, ARHGEF10, DTX1, FBXW5, CPNE6, DOK7, IL17REL, BECN2, ZNF157, CCNK, EPHB1, TMEM45B, VCX3A, SHISA7, NFATC1, CRISPLD2, TPCN2, SSR4, SMIM22, INAVA, RXRA, KLHL30, ZFHX3, WDR18, TMEM121, DACH1, VSTM1, DIP2A, SLC22A3, DAB2IP, UNCX
